Gene lists read by software from the paper's tables and supplementary files (Rummagene). Names were converted to human gene symbols, whatever the organism studied; row order is not kept.

Genes (9): ICAM1 PECAM1 CD34 CDH5 FUT7 CCL19 CCL21 CXCL13 ENPP2
Column: elife-41239.nxml--Gene
Caption: Spns2CCL19CCL21CXCL13GlyCAM-1CD34MadCAM-1GlcNAc6ST-2FucT-VIIENPP2CD31VCAM-1ICAM-1VE-cadherinLTbRGapdhHprt

Paper: PMC6773441
